Paper: PMC8523459
Gene lists read by software from the paper's tables and supplementary files (Rummagene). Names were converted to human gene symbols, whatever the organism studied; row order is not kept.

Column: 414_2021_2665_MOESM3_ESM.xlsx-Arkusz1-Supplementary_Table_1; 414_2021_2665_MOESM4_ESM.xlsx-Arkusz1-Supplementary_Table_2
Caption: The alcohol abusers group used in statistical analyses consisted of **1**  Supplementary file3 (XLSX 17 KB)
Genes (7): PDE4C, ELOVL2, FHL2, EDARADD, TRIM59, KLF14, ASPA

Column: 414_2021_2665_MOESM3_ESM.xlsx-Arkusz1-Unnamed_2; 414_2021_2665_MOESM4_ESM.xlsx-Arkusz1-Unnamed_2
Caption: The alcohol abusers group used in statistical analyses consisted of **1**  Supplementary file3 (XLSX 17 KB)
Genes (8): C6, C12orf57, C2, C9, C4A, C5, C3, C7
